Gene lists read by software from the paper's tables and supplementary files (Rummagene). Names were converted to human gene symbols, whatever the organism studied; row order is not kept.

Genes (1194): AARS1 ABCA4 ABCD1 ABCG2 ACACA ACKR3 ACOXL ACSL4 ACTB ACTL6B ADAM12 ADAMTS2 ADCY2 ADGRL3 ADH1B ADIPOQ ADM ADNP ADORA2A ADRA1A ADRA1B ADRA2A ADRA2B ADRA2C ADRB2 ADSL AFF2 AFF3 AGA AGO1 AGPAT2 AGT AGTR2 AHI1 AIFM1 AK8 AKR1C4 AKT1 ALB ALDH2 ALDH3A2 ALG13 ALKBH8 AMH AMHR2 AMIGO2 AMPD1 AMPH ANK3 ANKK1 ANKRD1 ANOS1 ANXA1 AP1S1 AP1S2 AP3B2 APC APOE APP APRT AQP2 AQP4 AQP9 AR ARF1 ARHGAP1 ARHGAP11A ARHGAP11B ARHGAP26 ARHGAP32 ARHGEF6 ARHGEF7 ARHGEF9 ARID2 ARMC9 ARSD ARTN ARV1 ARVCF ARX AS3MT ASAH1 ASCC1 ASCC2 ASH1L ASL ASMT ASPM ASPNAT ASRGL1 ASTN2 ATM ATP1A2 ATP2C2 ATP6V1A ATR ATRX ATXN1 ATXN7 AUTS2 AVP AVPR2 B4GALT2 BAG3 BAIAP2 BAMBI BAZ1B BBS2 BCAR1 BCAS4 BCHE BCL2L10 BCORL1 BCR BDNF BHLHE40 BHMT BLTP1 BMAL1 BMPR1A BMS1 BPIFA2 BRAF BRCA2 BRD2 BRINP1 BRS3 BRSK2 BSCL2 BTBD9 C12orf57 C4B C9orf72 CA2 CA8 CACNA1A CACNA1B CACNA1C CACNA1H CACNB2 CACNG2 CADM1 CALY CARTPT CASK CASP3 CASR CAT CAV3 CBLL2 CBS CC2D1A CC2D2A CCHCR1 CCL11 CCL4 CCL4L1 CCL4L2 CD38 CD40 CD59 CD79A CDC42 CDC42BPA CDCA5 CDH11 CDH13 CDK20 CDK2AP2 CDK5 CDK5R1 CDK5RAP2 CDKL5 CDKN2A CEP112 CEP85L CES1 CFAP221 CFP CHAF1B CHD2 CHD7 CHL1 CHPT1 CHRM5 CHRNA3 CHRNA4 CHRNA5 CHRNA6 CHRNA7 CHRNB2 CHRNB3 CHRNB4 CIB1 CIC CLCN4 CLDN14 CLEC19A CLIP2 CLK2 CLN8 CLOCK CLTA CLTC CNKSR2 CNNM2 CNR1 CNTFR CNTN1 CNTN4 CNTN5 CNTN6 CNTNAP2 COA7 COL11A2 COL2A1 COMT COQ4 CORO1A COX8A CPLX1 CPLX2 CPOX CPS1 CPT2 CRBN CREBBP CREM CRHR1 CRKL CROT CRP CRY1 CSE1L CSF2 CSMD1 CSMD2 CSNK2A1 CSRNP3 CTCF CTNND1 CTNND2 CUL4B CXCR6 CYB5R3 CYBC1 CYFIP1 CYFIP2 CYP2B6 CYP2D6 CYP2D7 CYP3A4 CYP4F3 DAG1 DAPK3 DBH DBN1 DCAF17 DCD DCDC2 DCLK1 DCX DCXR DDC DDX3X DEAF1 DES DGCR2 DGCR6 DGCR8 DGKH DHCR7 DHDDS DHTKD1 DICER1 DIO2 DIP2B DIPK2A DIPK2B DIRAS2 DISC1 DLD DLG2 DLG3 DLGAP1 DLX1 DLX2 DLX4 DMD DMXL2 DNAAF4 DNAH8 DNAJB1 DNAJC12 DNAJC6 DNM1 DNMT3B DNTT DOCK3 DOCK8 DOP1B DPP10 DPP6 DRD1 DRD2 DRD3 DRD4 DRD5 DSCAM DTNBP1 DYM DYNC1H1 DYNC1I2 DYRK1A EAF2 EBPL ECM1 EDA EDIL3 EDN1 EDNRA EEF1A2 EFNB1 EGF EIF2S3 EIF4E EIF4EBP1 ELFN1 ELK3 ELMOD1 ELN ELP4 EMP2 ENOPH1 EPCAM EPHA5 EPHB1 ERBB2 ERCC2 ESS2 ETS2 EVL EXT1 EYA4 F2R F9 FAAH FADS1 FADS2 FAM111A FAN1 FAS FBXL16 FBXO33 FCN2 FERMT3 FERRY3 FEZ1 FEZF1 FGD1 FGF12 FGF13 FGF2 FGFR3 FHIT FKBP5 FKRP FKTN FLI1 FLII FLNA FLRT3 FLT1 FLVCR2 FMR1 FN1 FOSL1 FOXC1 FOXG1 FOXL2 FOXP1 FOXP2 FREM3 FRMPD4 FRRS1L FSIP1 FTO FTSJ1 FUS FXR1 FXR2 G6PD GABRA1 GABRA4 GABRB1 GABRB2 GABRB3 GABRG2 GAD1 GAD2 GAL GALR1 GALR2 GALR3 GARS1 GAST GATA4 GCH1 GCHFR GDF10 GDI1 GDI2 GFI1 GH1 GIT1 GJB2 GJD2 GK GLUD1 GMPPB GNAQ GNAS GNB3 GNB5 GNE GNPAT GP1BB GPC3 GPC6 GPD2 GPER1 GPHN GPR42 GPR50 GPRC5B GRIA1 GRIA2 GRIA3 GRIA4 GRIK2 GRIK4 GRIK5 GRIN1 GRIN2A GRIN2B GRIN2D GRM1 GRM5 GRM7 GRM8 GRN GSK3B GTF2I GTF2IRD1 GUCY2C GUCY2D GYPA HAMP HBA1 HBA2 HCFC1 HCN1 HCN4 HCRT HDAC4 HDAC8 HDC HEPACAM HEPACAM2 HERC2 HFE HGF HIRA HIVEP1 HIVEP2 HK1 HLA-A HLA-DMB HLA-DRB1 HLA-DRB4 HNRNPH1 HNRNPH2 HOXA1 HOXA2 HOXD13 HP HPRT1 HRAS HRC HRH3 HSD17B10 HSD3B2 HSPA9 HSPG2 HTR1A HTR1B HTR1D HTR1E HTR2A HTR2C HTR3A HTR4 HTR5A HTR6 HTRA2 HUWE1 ICE2 IDH2 IDS IDUA IFI44L IFI6 IFNG IGF1 IGF1R IGF2 IGFALS IKBKG IL10 IL12A IL16 IL1A IL1B IL1RAP IL1RAPL1 IL1RN IL2 IL5 IL6 IMMT IMPA1 IMPACT INS INSRR INTS8 IPO11 IQSEC2 IRAK1BP1 ISG15 ITGA1 ITGA11 ITGA6 ITGAE ITGB2 ITIH3 ITM2B ITPA ITPR3 JMJD1C JRK KALRN KAT6B KCNA2 KCNB1 KCNC1 KCNH1 KCNH3 KCNIP1 KCNIP4 KCNJ11 KCNJ5 KCNJ6 KCNQ2 KDM5C KIDINS220 KIF11 KIF14 KIF1A KIF1B KIF5B KIF7 KLF8 KLK3 KMT2A KMT2B KMT2D KMT2E KRAS KRT7 KYAT1 KYAT3 L1CAM LAD1 LAIR1 LAMA1 LAMA2 LAMB2 LAMC2 LAMP2 LAMTOR2 LEPR LEPROT LETM1 LGALS3 LGI1 LGR4 LHCGR LIG4 LIMK1 LIN7A LMAN2L LMNA LMX1B LOC102723407 LOC102724971 LOC105379528 LOC107987479 LONP1 LPAR2 LRP2 LRP5 LRP6 LRRC7 LXN MACROD2 MAD2L1BP MAGED2 MAGEL2 MAN2A2 MANBA MANEA MAOA MAOB MAP1B MAP3K8 MAPK1 MAPT MARK1 MBOAT7 MBP MC4R MCF2L MCPH1 MCTP2 MECP2 MED12 MED13 MED13L MEF2C MEIS2 MFAP1 MFGE8 MFN2 MICALL2 MID2 MINDY3 MIP MITF MKRN3 MLH1 MLH3 MLIP MLXIPL MME MNAT1 MNT MOBP MOG MPO MPP2 MPP7 MPZ MRGPRF MRPS14 MSH2 MSH6 MSMB MT-CO1 MT-CO2 MT-CO3 MT-CYB MT-ND1 MT-ND4 MT-ND5 MT-ND6 MTA2 MTFMT MTHFD1 MTHFR MTNR1A MTR MUCL3 MUL1 MXD1 MYO5B MYT1 NAGLU NANS NBN NCAM1 NCAN NCOA6 NDN NDP NDRG2 NDUFAF2 NECAP1 NEDD4 NEFL NET1 NEU1 NEXMIF NF1 NFKB1 NGF NGFR NIPBL NISCH NLGN1 NLGN2 NLGN3 NLGN4X NLGN4Y NLRP3 NOLC1 NOP2 NOP56 NOS1 NPAP1 NPAS3 NPAS4 NPHP1 NPNT NPSR1 NPY NR0B1 NR3C1 NR3C2 NR4A1 NR4A2 NRCAM NRG1 NRG3 NRP1 NRP2 NRSN1 NRXN1 NRXN3 NSD1 NSUN2 NT5C NT5C2 NTF3 NTM NTPCR NTRK1 NTRK2 NTRK3 NUAK1 NUCLEOLIN NUDT3 NUFIP2 NUS1 NXPH1 OCRL ODAD2 OFD1 OMG OPHN1 OPN1LW OPN1SW OPRM1 OSR1 OTP OXA1L OXER1 OXTR P2RY8 P4HTM PADI1 PAFAH1B1 PAFAH1B3 PAG1 PAH PAK3 PANK2 PAPSS2 PARK7 PARS2 PAX3 PAX6 PC PCBP4 PCDH19 PCGF2 PCLO PCNT PCSK6 PDE10A PDE2A PDE4A PDE4D PDIA3 PDLIM1 PDLIM5 PDLIM7 PER1 PER2 PEX2 PEX7 PFN1 PGAP2 PGK1 PHF8 PHIP PHLDA2 PI4K2B PIDD1 PIEZO2 PIGV PIGW PIK3CA PIK3CB PIK3CD PIK3CG PIP PITRM1 PITX3 PIWIL4 PKMYT1 PLA1A PLA2G6 PLCH2 PMCH PMM2 PMS1 PMS2 PNPLA6 POLA1 POLG POLR1H POLR3A POMC POMGNT1 POMT1 POMT2 PON1 POU1F1 POU3F4 PPIA PPM1D PPP1R12A PPP1R1B PPP3CA PQBP1 PRDM8 PRKCB PRKCD PRKCG PRKG1 PRKN PRNP PROC PRPF6 PRRG4 PRRT2 PRSS12 PRTG PRXL2C PSAT1 PSD PSG5 PSMD14 PSPH PSPN PTCHD1 PTEN PTGDS PTH PTPRC PTPRD PTPRF PTPRG PTPRN2 PUF60 PVALB PYCR1 QDPR RAB39B RAB3A RAB3GAP1 RAB40AL RAB40B RAB7A RABEP2 RAC1 RAD21 RAG2 RAI1 RAP1GAP2 RARA RASA1 RASGRP1 RBFOX1 RBFOX2 RBL2 RBM12 RBM45 RBM8A RCAN1 REEP1 REG1A RELN REM1 RERE RFC1 RFC2 RHO RIDA RNF112 RNF122 RNPS1 RPP14 RPS20 RPS6KA3 RREB1 RRS1 RSRC1 RUNX1 RUNX1T1 RXRG S100A9 S100B SALL1 SATB2 SC5D SCAPER SCD SCLY SCN2A SCN3A SCN3B SCN8A SCT SDHA SDHD SEC23IP SEC24C SELENBP1 SEMA3E SEMA4A SEMA5A SEMA6D SERPINA1 SERPINA4 SERPINF2 SETBP1 SETD5 SF3B6 SFI1 SFTA2 SH2B1 SH2B2 SH3KBP1 SHANK2 SHANK3 SHBG SHISAL1 SHROOM4 SIL1 SIM1 SIM2 SIN3A SKI SLC12A3 SLC12A6 SLC13A5 SLC16A1 SLC16A2 SLC18A2 SLC1A1 SLC1A2 SLC1A3 SLC25A12 SLC26A4 SLC2A1 SLC2A3 SLC30A10 SLC38A5 SLC39A13 SLC39A8 SLC4A10 SLC4A4 SLC5A4 SLC6A1 SLC6A2 SLC6A3 SLC6A4 SLC6A8 SLC6A9 SLC9A6 SLC9A7 SLC9A9 SLITRK1 SMARCA1 SMARCA2 SMARCA4 SMC1A SMC2 SMC3 SMN1 SMN2 SMOC1 SMPD1 SMS SMUG1 SNAP25 SNCA SNORC SNRPN SOD1 SOD2 SORCS2 SORCS3 SOX3 SOX5 SPAG16 SPAST SPG11 SPG7 SPN SPOCK3 SPRED1 SRGAP1 SRGAP2 SRGAP3 SRPX2 SRSF2 SRY SST SSTR4 ST14 ST3GAL3 STAB2 STAT6 STATH STEEP1 STRA6 STS STT3A STUB1 STX1A STXBP1 STXBP3 SUB1 SULT1E1 SULT2A1 SULT4A1 SYN3 SYNE1 SYNGAP1 SYNJ1 SYNM SYP SYT1 SYT2 SZT2 TAC1 TACR1 TAL1 TANGO2 TAT TAX1BP3 TBC1D24 TBCE TBL2 TBP TBX1 TBX3 TBXAS1 TCF12 TCF20 TCF4 TECR TENM4 TERF1 TESC TGFBR1 TGFBR2 TGIF1 TGM5 TH THBS3 THEM4 THOC2 THRA THRB THRSP TIMM8A TLK2 TLR4 TMCO1 TMEM127 TMEM185A TMEM240 TMEM47 TNFRSF10C TNR TOR3A TP53 TPH1 TPH2 TPO TPSG1 TRAK1 TRAPPC14 TRAPPC2 TRAPPC9 TRH TRIM25 TRIM26 TRIM31 TRIM32 TRIO TRIT1 TRPC5 TRPV4 TRPV6 TSC1 TSC2 TSHR TSHZ1 TSPAN31 TSPAN7 TSPAN8 TTC12 TTR TUBA1A TUBB2B TUSC3 TWIST1 TXN TYK2 UBA5 UBE2A UBE2K UBE3A UBR1 UCN UFD1 UPF3B UPK3B UROC1 UROD USO1 USP11 USP27X USP9X UTP23 VAMP2 VCX VCX2 VCX3A VCX3B VCY VDR VEGFA VIPR2 VLDLR VPS13A VPS13B VWA8 WAC WASF1 WASF2 WASF3 WDPCP WDR81 WT1 WWOX XDH XKR4 YWHAG ZBBX ZCCHC12 ZCCHC4 ZDHHC9 ZEB2 ZFPM2 ZFYVE26 ZGPAT ZMYM2 ZMYND11 ZNF292 ZNF385B ZNF41 ZNF544 ZNF592 ZNF615 ZNF630 ZNF674 ZNF711 ZNF804A ZNF81
Column: Table_2.xlsx-Communities_list_of_genes-Unnamed_2
Caption: (MAF < 1%) de novo LoF SNVs, within 336 genes (Yuen et al., 2017; **Supplementary Table 2**)  Click here for additional data file

Genes (1014): AASS ABCC8 ABCC9 ABO ACACA ACAN ACAT1 ACBD6 ACO2 ACOX1 ACOX2 ACSL4 ACTB ACY1 ADA ADA2 ADAM22 ADAMTS10 ADAR ADCK1 ADGRG1 ADK ADNP ADRA2B AFF2 AFF3 AFG2A AFG3L2 AGL AGTR2 AHDC1 AHI1 AHSG AIMP1 AIMP2 AKAP13 AKT1 ALDH5A1 ALG13 ALG14 ALX4 AMER1 AMMECR1 ANK3 ANKLE2 ANKRD11 ANO10 ANO6 AP1S2 AP3B1 AP4B1 AP4E1 AP4M1 AP4S1 APC APOE AQP4 AQP6 AQP7 ARFGEF1 ARFGEF2 ARG1 ARHGEF2 ARHGEF6 ARHGEF7 ARHGEF9 ARID1B ARID2 ARL14EP ARSD ARV1 ARVCF ARX ASCC3 ASCL1 ASH1L ASPM ASXL1 ASXL3 ATIC ATP1A1 ATP2A2 ATP6V0A2 ATP6V1A ATP6V1E1 ATR ATRX B3GALNT2 B4GALNT1 BBS1 BBS7 BCAP31 BCOR BCS1L BDH1 BDNF BHLHE23 BICD2 BIN1 BLM BMPR1A BMS1 BPTF BRAF BRSK2 BRWD3 BSCL2 BTBD9 BUB1B C12orf57 C2CD3 C9orf72 CA2 CA8 CABIN1 CACNA1A CACNA1C CACNA1D CACNA1G CACNG2 CALCA CAMK2A CAMK2B CAMK2G CAMKMT CAMTA1 CAPN10 CAPN3 CARMIL1 CASK CASP2 CBL CC2D1A CC2D2A CCBE1 CCDC88A CCKBR CCL2 CCNA2 CCT6A CD38 CDH11 CDH15 CDH2 CDH9 CDK19 CDK5RAP2 CDK6 CDKL3 CDKL5 CEP135 CEP152 CEP290 CEP63 CHD2 CHD7 CHD8 CHL1 CHPT1 CHRD CHRM4 CHRNA4 CHRNA7 CIC CIP2A CIT CIZ1 CLCN4 CLIC2 CLIP1 CLPB CLTC CNDP1 CNKSR1 CNKSR2 CNNM2 CNP CNPY3 CNR1 CNTNAP2 COG1 COG5 COL18A1 COMT COPB2 COQ5 COQ8A COX15 COX8A COXFA4 CPAP CPLX1 CRADD CRBN CREBBP CRPPA CSF1 CSF1R CSTB CTBP1 CTDP1 CTNNA2 CTNNB1 CTNND2 CTSA CTSD CUL4B CUX1 CWF19L1 CXCL8 CYB5A CYB5R3 CYFIP2 CYP19A1 CYP2C19 CYP2D6 DAG1 DBT DBX2 DCAF17 DCC DCHS1 DCPS DCX DDC DDX11 DDX3X DEAF1 DGKD DGKK DHCR7 DHDDS DHTKD1 DHX30 DISC1 DISP1 DLAT DLG3 DLG4 DLGAP1 DLGAP3 DMD DMPK DMXL2 DNAJC12 DNAJC21 DNAJC3 DNAL4 DNASE1L3 DNM1 DNM1L DNM3 DNMT3A DOCK8 DPAGT1 DPM3 DPYD DRD1 DRD2 DRD3 DRD4 DTNA DYM DYNC1H1 DYNC1I2 DYRK1A EBP EBPL ECHS1 EDC3 EEF1A2 EEF1B2 EFNA5 EGF EHMT1 EIF2S3 ELK3 ELOVL4 ELP2 EML1 ENTPD1 EP300 EPB41L1 EPC2 EPHB2 ERCC2 ERCC4 ERCC6 ERCC8 ERLIN2 ERMARD ESR1 ESR2 EXOSC2 EYA1 EZR FAR1 FASN FAT4 FBN1 FBXO11 FBXO31 FCGR3A FCGR3B FERRY3 FGD1 FGF12 FGF14 FGFR2 FGFR3 FGFRL1 FH FIBP FIGNL1 FKBP5 FKRP FKTN FLCN FLNA FMN2 FMR1 FOLR1 FOS FOXE1 FOXG1 FOXP1 FOXRED1 FRMD4A FRMPD4 FRRS1L FRY FTSJ1 FUCA1 GABARAP GABBR1 GABRG2 GAD2 GALT GAMT GAPDH GATA3 GATA4 GATAD2B GBA2 GCH1 GCK GDI1 GDNF GEMIN2 GH1 GJB2 GLB1 GLI3 GLRA1 GLUD1 GMPPB GNAO1 GNAS GNE GNPTG GOLGA8A GON4L GORAB GP1BB GPAA1 GPC3 GPR135 GPS2 GRIA3 GRIK2 GRIK3 GRIK4 GRIN1 GRIN2A GRIN2B GRM5 GRN GSC GTF2E2 GTPBP2 GUF1 H3-4 H4C2 H4C3 HCFC1 HCN4 HDAC4 HDAC6 HDAC8 HEPACAM HERC1 HERC2 HEXA HGSNAT HINT1 HIRA HLA-DRB1 HMGA2 HMGCL HNMT HNRNPU HOOK2 HOXB8 HPD HPRT1 HRAS HSPD1 HTR1A HTR1B HTR1D HTR2A HTR2B HTR2C HTR3A HTR3B HTR3C HTR3D HTR3E HTT HUWE1 HYCC1 IBA57 IDS IER3IP1 IFIH1 IFNG IGF1 IGF1R IGF2 IL17A IL1A IL1B IL1RAPL1 IL6 IMPA1 INPP4A INPP5E INS IQSEC2 IRAK1 IRAK1BP1 ITPR1 ITSN1 JMJD1C KANSL1 KAT6A KAT6B KCNA2 KCNC3 KCNE5 KCNH1 KCNJ10 KCNJ11 KCNJ6 KCNJ8 KCNMA1 KCNQ2 KCNQ3 KDM4C KDM5A KDM5B KDM5C KDM6B KIF11 KIF14 KIF1A KIF1C KIF22 KIF5A KIF7 KIFBP KIRREL3 KLHL7 KMT2A KMT2D KMT5B KNL1 KPNA7 KRAS KRT7 L1CAM L2HGDH LAMA1 LAMA2 LARGE1 LARP7 LCT LEMD3 LETM1 LINS1 LIPT1 LMAN2L LMNB1 LMX1A LRP2 LRP5 LTBP2 LTBP3 LYPD4 LZTR1 MAN1B1 MAOA MAP2K1 MAP6 MAPK1 MAPK8IP3 MAPT MARS1 MARS2 MASP1 MAST1 MBD5 MBOAT7 MBTPS2 MCC MCF2L MCM3AP MCPH1 MECP2 MED12 MED13 MED13L MED23 MED25 MEF2C MEIS2 METTL23 MFSD2A MGAT2 MGP MID2 MITF MLC1 MLYCD MOG MRC1 MSMO1 MSTO1 MT-ATP6 MTFMT MTHFD1 MTHFR MTOR MTR MTRFR NAA10 NAA15 NACC1 NAGA NAGLU NALCN NANS NBEA NCAPD2 NCAPD3 NCAPG2 NCAPH NCKAP1 NDE1 NDST1 NDUFA10 NDUFA12 NDUFA13 NDUFA2 NDUFA9 NDUFAF2 NDUFAF5 NDUFAF6 NDUFS1 NDUFS2 NDUFS3 NDUFS4 NDUFS7 NDUFS8 NDUFV1 NDUFV2 NECTIN1 NELFA NEXMIF NF1 NFE2L2 NFIX NFKBIL1 NGF NGLY1 NHERF2 NHS NIN NIPBL NKX2-1 NKX2-5 NLGN4X NONO NOS1 NOS1AP NPS NPSR1 NPY NR4A2 NRAS NRXN1 NRXN3 NSD1 NSD2 NSDHL NSUN2 NTF3 NTF4 NTN1 NTNG2 NTRK1 NTRK2 NTRK3 NUP62 OCLN OCRL OFD1 OLIG1 OLIG2 OMD OPHN1 OPN1SW OPRM1 OR2AG1 OTUD6B OXTR P2RX7 PAFAH1B1 PAH PAK1 PAK3 PARP1 PAX6 PAX8 PBRM1 PBX1 PCDH12 PCDH19 PDE4D PDHA1 PDHX PDLIM7 PDSS1 PDX1 PECR PET100 PEX1 PEX10 PEX11B PEX5 PEX6 PEX7 PGAP1 PGAP2 PGAP3 PGC PGM3 PHC1 PHF6 PHF8 PHIP PHYH PIGC PIGG PIGL PIGO PIGP PIGV PIGW PIGY PIK3R2 PLEKHG2 PMM2 PMP22 PNKP PNPLA2 PNPLA6 POGZ POLR3A POLR3B POMGNT1 POMK POMT1 POMT2 POU1F1 POU3F4 PPIG PPM1B PPM1D PPP1R15B PPP1R9B PPP2R5D PPP3CA PPT1 PQBP1 PRDX5 PREPL PRKCG PRKRA PRMT7 PRODH PRPS1 PRRT2 PRSS12 PSMB8 PSMD12 PSPH PTCH1 PTCHD1 PTDSS1 PTEN PTH2R PTPN11 PUF60 PURA PUS3 PYCARD PYCR1 PYCR2 QRICH1 RAB18 RAB39B RAB3GAP1 RAB3GAP2 RAB40AL RAB40C RABL6 RAC3 RAD21 RAD51 RAF1 RAI1 RALA RALGDS RARS1 RASGRF1 RB1 RBM45 RBMX RERE RFT1 RGMA RGS7 RNASEH2A RNASEH2B RNASEH2C RNF113A RNF135 RNF213 ROGDI RORB RPGRIP1L RPS23 RPS6KA3 RREB1 RSRC1 RTN4RL1 RTTN RUNX1T1 RYR1 RYR3 SAMHD1 SARDH SARS1 SASS6 SATB2 SBDS SC5D SCAF11 SCAPER SCLY SCN1A SCN2A SCN3A SCN8A SCYL1 SDHA SEC24C SELENOI SEMA5A SEPSECS SETBP1 SETD1A SETD5 SFXN4 SGCE SHANK1 SHANK2 SHANK3 SHC2 SHOC2 SHROOM4 SIN3A SKIC2 SKIC3 SLC13A5 SLC16A2 SLC18A1 SLC19A3 SLC1A1 SLC1A2 SLC1A3 SLC1A4 SLC22A3 SLC25A1 SLC25A24 SLC26A4 SLC29A3 SLC2A1 SLC2A4RG SLC30A4 SLC31A1 SLC35A2 SLC35A3 SLC35C1 SLC39A8 SLC3A1 SLC45A1 SLC4A10 SLC6A17 SLC6A3 SLC6A4 SLC6A8 SLC9A6 SLC9A7 SLITRK1 SLITRK5 SMAD3 SMARCA2 SMARCB1 SMC1A SMC3 SMOC1 SMOX SMS SNAP29 SNRPN SNX14 SOBP SON SOS1 SOX1 SOX11 SOX3 SOX5 SPARC SPART SPAST SPEG SPG11 SPRED2 SPTAN1 SPTBN2 SRD5A3 SRGAP3 SRI SRM SRP54 SRPX2 SRY ST3GAL3 ST3GAL5 STAC3 STAG1 STAG2 STAT3 STEEP1 STIL STK32B STRA6 STXBP1 STYXL1 SUCLG1 SUFU SURF1 SYN1 SYNGAP1 SYNJ1 SYP SYT1 SZT2 TACO1 TADA1 TADA2A TAF1 TAF13 TAF2 TAFA2 TAL1 TBC1D20 TBC1D23 TBC1D24 TBCD TBR1 TBX1 TBXAS1 TCF20 TCF4 TCTN1 TECR TFAP2A TFAP2B TFRC TGFB2 TGM6 TH THOC2 TIMM50 TIMM8A TMCO1 TMEM107 TMEM135 TMEM231 TMEM237 TMEM67 TMEM70 TNF TNIK TOR1A TPH2 TPO TPP1 TPSG1 TRAPPC14 TRAPPC6B TRAPPC8 TRAPPC9 TREX1 TRIO TRIP12 TRMT1 TRPV4 TRPV6 TRRAP TSC1 TSC2 TSEN2 TSEN34 TSEN54 TSHB TSHR TSPAN7 TSPO TSPYL2 TTC8 TTI2 TTN TTPA TUBA1A TUBA8 TUBB TUBB1 TUBB3 TUSC3 TWIST1 TXN TYMS UBA5 UBE2A UBE3A UBE3B UBR7 UBTF UCP2 UFD1 UNC80 UPF3B UQCRQ UROC1 USP27X USP34 USP7 USP9X VARS1 VCX VCX3A VIP VPS11 VPS53 VRK1 WARS2 WASF1 WASHC4 WDFY3 WDR45B WDR48 WDR62 WDR73 WDR81 WIPI2 XPA XYLT1 YARS2 YY1 ZBTB18 ZBTB40 ZC3H14 ZC4H2 ZCCHC8 ZDHHC15 ZDHHC24 ZDHHC9 ZEB2 ZFR ZIC1 ZMIZ1 ZMYM2 ZMYND11 ZNF41 ZNF526 ZNF711 ZNF81 ZNHIT3 ZSWIM6
Column: Table_2.xlsx-Communities_list_of_genes-Unnamed_4
Caption: (MAF < 1%) de novo LoF SNVs, within 336 genes (Yuen et al., 2017; **Supplementary Table 2**)  Click here for additional data file

Genes (1983): A1BG AADAT AANAT ABAT ABCA1 ABCA13 ABCA2 ABCA3 ABCA7 ABCB1 ABCB6 ABCC1 ABCC2 ABCC5 ABCG1 ABCG4 ABHD6 ABR ACAD8 ACADS ACADSB ACE ACE2 ACHE ACKR4 ACMSD ACO1 ACOT7 ACP1 ACR ACSM3 ACTA2 ACTBL2 ACTC1 ACTG1 ACTG2 ACTL7A ACTN4 ADAM10 ADAM17 ADAM23 ADAMTS16 ADARB1 ADCY1 ADCY3 ADCY5 ADCY8 ADCY9 ADCYAP1 ADCYAP1R1 ADD3 ADGRB3 ADGRV1 ADORA1 ADRA1D AFG1L AFM AFP AGAP1 AGBL1 AGER AGFG1 AGMO AGO2 AGRP AGTR1 AHR AHSA1 AIF1 AIM2 AKAP1 AKAP10 AKAP6 AKAP8 AKAP8L AKR1A1 AKR1C3 AKT2 AKT3 ALAS1 ALAS2 ALDH1A1 ALDH1A3 ALDH6A1 ALDH7A1 ALG6 ALG9 ALMS1 ALOX12 ALOX15 ALPL AMBRA1 AMD1 AMPD2 AMPD3 AMT AMY1A AMY1B AMY1C ANG ANGPT1 ANK1 ANK2 ANKH ANKRD12 ANKS1B AP2M1 AP3D1 AP3M2 APBA2 APCS APEX2 APLP1 APOA1 APOB APOBEC1 APOBEC3A APOBEC3C APOC1 APOD AQP1 AREG ARHGAP24 ARHGAP8 ARHGEF10 ARHGEF10L ARHGEF15 ARHGEF3 ARHGEF5 ARID3B ARID4B ARLN ARNT2 ARPC2 ARRB2 ARSA ARSB ARSI ASAP2 ASIC2 ASNS ASTN1 ATF3 ATF4 ATF5 ATF7IP ATG7 ATL1 ATOH7 ATP10A ATP13A2 ATP13A4 ATP1A3 ATP1B3 ATP2B2 ATP6AP2 ATP6V1B2 ATP6V1E2 ATP7A ATP8A1 AVPR1A AVPR1B AZGP1 B3GAT1 B3GLCT BABAM2 BACE1 BAD BAG1 BAG6 BANF1 BBS4 BCAS2 BCKDK BCL11A BCL11B BCL2 BCL2L2 BCL9 BCO2 BDKRB1 BDKRB2 BECN1 BEST1 BFAR BHLHE22 BHLHE41 BICC1 BID BIVM BMAL2 BMP1 BMP4 BMPR2 BNIP3 BPI BRAP BRAT1 BRCA1 BRD1 BRD4 BSN BST1 BTD BUB1 C11orf21 C1QA C5 CA5A CABLES1 CACHD1 CACNA1E CACNA1S CACNA2D1 CACNA2D2 CACNB3 CACNB4 CACNG5 CAD CADM2 CADPS CADPS2 CALB1 CALB2 CALHM1 CALM1 CALM2 CALM3 CALR CAMK2D CAMK4 CAMKK2 CAMP CAMSAP2 CAP1 CAP2 CAPG CAPN1 CAPN5 CAPRIN1 CAPS2 CARF CARS1 CARS2 CASP1 CASP7 CASP8 CASP9 CAST CASZ1 CAV1 CAV2 CBLIF CBLN2 CCDC102B CCDC170 CCDC6 CCK CCKAR CCL17 CCL22 CCL7 CCM2 CCN3 CCN6 CCR2 CCR5 CCRL2 CD14 CD226 CD34 CD36 CD40LG CD47 CD5L CD68 CD69 CDAN1 CDC25B CDH1 CDH10 CDH17 CDH23 CDH7 CDH8 CDK1 CDK9 CDKAL1 CDSN CDT1 CDX2 CDYL CEACAM5 CEBPZ CELF4 CELF6 CEP128 CEP41 CER1 CERT1 CFAP57 CFLAR CGAS CGNL1 CHAT CHD4 CHD5 CHDH CHGB CHI3L1 CHM CHMP1B CHP1 CHRFAM7A CHRM1 CHRM2 CHRM3 CHRNA1 CHRNA2 CHURC1 CINP CIRBP CISH CKAP2L CLC CLCN1 CLCN2 CLCN7 CLDN12 CLDN5 CLEC10A CLEC7A CLINT1 CLSTN2 CLU CMA1 CMAS CMIP CNN3 CNR2 CNRIP1 CNTF CNTN2 CNTN3 CNTNAP1 CNTNAP3 CNTNAP4 CNTNAP5 COBLL1 COL1A1 COL4A1 COL4A2 COL4A5 COL6A1 COL9A3 COMMD1 COMMD10 COMP COP1 COPE COPG2 COTL1 COX5A CP CPA1 CPA6 CPB2 CPEB4 CPED1 CPNE8 CPT1A CRAMP1 CREB1 CREB3L1 CREBZF CRH CRHBP CRHR2 CRIP1 CRIP2 CRISP2 CRK CRMP1 CRTC1 CRY2 CS CSDE1 CSMD3 CSNK1D CSNK1E CSNK2B CSRP1 CTLA4 CTNNA3 CTNNBL1 CTSB CTSC CTSF CTTNBP2 CUBN CUEDC2 CUL3 CUL4A CUL7 CUX2 CX3CR1 CXCL1 CXCL12 CXCL5 CXCR2 CXCR3 CXCR4 CYBB CYP11A1 CYP11B1 CYP11B2 CYP1A1 CYP1A2 CYP1B1 CYP21A2 CYP27A1 CYP27B1 CYP2C18 CYP2C9 CYP2E1 CYP2R1 CYP3A5 CYTH1 CYTH4 DAB1 DAB2 DAGLA DAO DAOA DAP DAPK1 DAZAP1 DBI DBNL DCAF13 DCBLD1 DCTN3 DCTN5 DCUN1D1 DDHD1 DDIT3 DDN DDT DDX53 DECR1 DEFB1 DEGS1 DENR DEPDC5 DEPTOR DESI1 DGKB DGKE DHCR24 DHFR DHH DHRS9 DIABLO DIAPH1 DIAPH3 DIO3 DIP2A DIXDC1 DKK4 DLGAP2 DLGAP4 DLL1 DLX5 DLX6 DMBX1 DMTF1 DNAAF3 DNASE1 DNER DNMT1 DNMT3L DOCK11 DOCK4 DOCK9 DOK5 DORIP1 DPM2 DPP4 DPYS DPYSL2 DPYSL3 DRP2 DST DTWD1 DUOX1 DUOX2 DUSP15 DUSP2 DUSP6 DXO E2F1 EARS2 EBF1 EBI3 EBNA1BP2 EEF2 EEF2K EFCAB5 EFHC1 EFNB3 EGFR EGR1 EGR2 EGR3 EHD1 EHHADH EHMT2 EIF2A EIF2AK1 EIF3A EIF4EBP2 ELAVL2 ELMO1 ELMOD3 ELOVL2 EMC1 EN2 ENDOU ENDOV ENO2 EPHA3 EPHX1 EPHX2 EPM2A EPO EPRS1 EPS8 ERBB3 ERBB4 ERC1 ERG ERMN ERN1 ERVMER34-1 ERVW-1 ESCO2 ETNPPL ETV5 EVC EXOSC3 EXOSC6 EZH2 F2 F2RL1 FA2H FABP1 FABP3 FABP5 FABP7 FAM107A FAM107B FAM120C FAM135B FAM177A1 FAM178B FAM20C FAM43A FAP FARP2 FARS2 FASTK FAT1 FBLIM1 FBLN1 FBXL3 FBXO15 FBXO32 FBXO40 FCRL6 FER FER1L6 FES FEV FEZF2 FFAR1 FGA FGF17 FGF20 FGF9 FGFR1 FHL5 FIG4 FKBP1A FLAD1 FLG FLT4 FNDC3A FOLH1 FOLR2 FOSB FOSL2 FOXD3 FOXE3 FOXF1 FOXK1 FOXN1 FOXO3 FOXO4 FOXP3 FST FSTL5 FTL FUT3 FUZ FYN FZD3 FZD4 FZD7 GAB2 GABBR2 GABPA GABRA2 GABRA3 GABRA5 GABRA6 GABRD GABRG1 GABRG3 GABRQ GABRR1 GABRR2 GADD45B GADL1 GALC GALNT14 GALNT17 GAN GAP43 GATM GC GCG GDF15 GEM GFAP GFER GFRA2 GGCT GHR GHRH GIGYF1 GJA1 GJA5 GJA8 GLDC GLO1 GLP1R GLRA2 GLRA3 GLRB GLS GLT8D1 GLUD2 GLUL GLYAT GMDS GNA12 GNAL GNAZ GNB1L GNL3 GNPTAB GOLGA6A GOPC GORASP1 GOT2 GPR151 GPR155 GPR35 GPR37 GPR52 GPR78 GPRASP2 GPRC5C GPRC5D GPRC6A GPRIN2 GPX1 GPX3 GRAMD1B GRAP2 GRB2 GREM1 GRID1 GRID2 GRIK1 GRIN2C GRIN3A GRIN3B GRIP1 GRK2 GRK3 GRK5 GRM2 GRM3 GRM4 GRP GRPR GRTP1 GSDME GSK3A GSPT2 GSR GSS GSTA1 GSTK1 GSTM1 GSTM2 GSTM5 GSTP1 GSTT1 GSTZ1 GTF2A1 GTF2A1L GUCY1A2 GUK1 GZMB H1-4 H2AZ1 H2BC12 H2BC12L H4C1 H4C11 H4C12 H4C13 H4C14 H4C15 H4C4 H4C5 H4C6 H4C8 H4C9 HACD1 HAGH HAVCR1 HAVCR2 HAX1 HCAR1 HCAR3 HCCS HCLS1 HCN2 HDAC2 HDAC5 HDAC9 HDGFL3 HDLBP HECW2 HES1 HESX1 HEY1 HHIP HIF1A HIP1 HIP1R HLA-B HLA-C HLA-DMA HLA-DOA HLA-DPA1 HLA-DPB1 HLA-DRA HLA-E HLA-G HLF HMGB1 HMGN1 HMGXB4 HNF1B HNF4A HOMER1 HOXB1 HOXD11 HPGDS HPN HPSE HRH4 HSP90AA1 HSP90AB1 HSP90B1 HSPA14 HSPA1A HSPA1B HSPA1L HSPA4 HSPA5 HSPB1 HSPB2 HSPB3 HSPB6 HSPBAP1 HSPE1 HTN1 HTR1F HTR7 HYDIN ICA1 ICAM1 IDH1 IDH3A IDH3B IDO1 IFNA1 IFNA13 IFT27 IGFBP2 IGFBP3 IGFBP5 IGSF9B IL13 IL15 IL17C IL17D IL17RA IL18 IL18R1 IL1RAPL2 IL21 IL21R IL22 IL23A IL23R IL27 IL2RA IL2RB IL33 IL37 IL4 IL6R IL7 IL9 ILK IMMP2L IMPA2 INO80 INPP1 INSR INTS7 INTU IPO8 IQCB1 IQCH IQCM IQGAP3 IRF1 IRF2BPL IRS1 IRS2 ISG20 ISL1 ISYNA1 ITGA4 ITGA5 ITGA9 ITGAM ITGAV ITGB3 ITGB4 ITGB5 ITIH1 ITIH4 ITSN2 JADE2 JAG1 JAK2 JAKMIP1 JARID2 JUN JUNB JUND KANK1 KANK4 KAT5 KAT8 KATNAL2 KCNA1 KCNAB1 KCNAB2 KCND2 KCND3 KCNH2 KCNH5 KCNH6 KCNH7 KCNIP3 KCNJ1 KCNJ2 KCNK10 KCNK2 KCNK3 KCNK5 KCNK9 KCNMB2 KCNN3 KCNQ1 KCNQ4 KCNQ5 KCNT1 KCNT2 KCNV2 KCTD12 KCTD13 KCTD7 KDM1A KDM3B KEAP1 KHSRP KIAA0319 KIF15 KIF21B KIF4A KIF5C KIR2DS1 KIR3DL1 KL KLF12 KLF16 KLF6 KLF7 KLHL1 KLHL23 KLK15 KLK8 KLLN KLRC2 KMO KMT2C KNG1 KRIT1 KRT10 KRT5 KSR2 LAMB1 LAMC3 LAMP3 LARS2 LASP1 LAT LBX1 LCN1 LDHA LDHB LEP LGALS7 LGALS7B LGI2 LGI4 LGR6 LGSN LHFPL3 LHX1 LHX2 LHX5 LIAS LIFR LIN7B LINC02210-CRHR1 LINGO2 LIPG LITAF LMLN LMO7 LMOD2 LNPEP LOC102724334 LPA LPAR3 LPL LRFN2 LRFN4 LRFN5 LRP1 LRP2BP LRP8 LRPAP1 LRRC4 LRRC4C LRRC57 LRRK2 LRRN3 LRRTM1 LRRTM3 LSG1 LTA LTN1 LYVE1 LYZ MACROD1 MACROH2A1 MAD1L1 MAGED1 MAGEE1 MAGI1 MAGI2 MAP1LC3B MAP2 MAPK10 MAPK14 MAPK3 MAPK4 MAPK7 MAPK8 MAPK8IP2 MARCHF1 MARCHF6 MARCKS MARK2 MAST4 MATN4 MAU2 MBD1 MBD3 MBD4 MBD6 MBL2 MBNL1 MC2R MC5R MCAT MCHR1 MCHR2 MCTP1 MCTS1 MDGA1 MDK MDM4 ME2 MED1 MEF2A MEFV MEGF10 MEN1 MEST MET METTL21C MGAT1 MGAT4A MIA MIB1 MICA MICAL1 MICU1 MIF MINDY2 MIXL1 MKI67 MKLN1 MKNK1 MLF1 MLLT3 MLPH MMP10 MMP16 MMP2 MMP3 MMP9 MOCOS MOK MOV10 MPDZ MPLKIP MPPE1 MRGPRX1 MRGPRX3 MRGPRX4 MRPL33 MRPS33 MRS2 MRTFB MSANTD2 MSC MSH3 MSN MST1 MSX1 MSX2 MT1A MT3 MTERF4 MTF1 MTNR1B MTR MTRR MUSK MVP MYD88 MYDGF MYH10 MYH6 MYL11 MYO16 MYO1D MYO1H MYT1L MZB1 NANOS1 NANOS3 NAPA NAPB NAPG NARS2 NAV3 NAXE NBEAL1 NCAM2 NCOR1 NCOR2 NCS1 NDEL1 NDRG4 NDST3 NDUFA5 NDUFA6 NDUFV3 NEDD4L NEFM NEGR1 NEK4 NEK7 NELL1 NEMF NEO1 NES NETO1 NEUROD1 NEUROG1 NF2 NFATC3 NFIA NFIB NFIC NFKB2 NFYC NHLRC1 NIPA1 NIPA2 NKX6-2 NMNAT2 NNMT NOBOX NOC2L NOD2 NOS2 NOS3 NOTCH1 NOTCH2 NOTCH2NLA NOTCH2NLB NOTCH2NLC NOTCH3 NOTCH4 NPAS1 NPAS2 NPFF NPIPB7 NPL NPPA NPRL2 NPRL3 NPTN NPTX1 NPTX2 NPY1R NPY2R NPY5R NQO2 NR1D1 NR1H2 NR1H4 NR1I2 NR2E1 NR4A2 NR4A3 NRGN NRIP1 NRN1 NRXN2 NSF NSMCE3 NT5E NTNG1 NTS NTSR1 NUMB NUP98 OAS3 OBP2A ODAD4 ODC1 OGA OGG1 OLFML3 OMA1 OPN1MW OPN1MW2 OPN1MW3 OPN5 OPRD1 OPRK1 OPRL1 OR10A4 OTUD7A OTX1 OTX2 OXT P2RX1 P2RX2 P2RX3 P2RX4 P2RX5 P2RX6 P2RY1 P2RY12 P2RY2 P4HB PACC1 PACS1 PACS2 PAK2 PAK5 PALB2 PAM PANX1 PANX2 PARD3B PARP10 PARP9 PASK PAWR PCDH10 PCDH11X PCDH11Y PCDH15 PCDH17 PCDH7 PCDH9 PCDHA1 PCDHB4 PCMT1 PCP4 PCYT1A PDE11A PDE3B PDE4B PDE9A PDGFB PDGFRB PDLIM4 PDP1 PDPK1 PDXP PDYN PDZK1 PECAM1 PEG10 PENK PER3 PERCC1 PF4 PFKFB3 PFKL PGAM1 PGLYRP2 PGP PGPEP1 PHB1 PHB2 PHETA1 PHEX PHF21A PHF7 PHGDH PHLDA1 PHOX2A PHOX2B PIANP PICK1 PIEZO1 PIGA PIGH PIGM PIGN PIGQ PIGT PIK3C2A PIK3C3 PIK3R4 PIP4K2A PIP4K2C PITX1 PITX2 PKD2 PKD2L1 PKP2 PKP4 PLA2G10 PLA2G12A PLA2G1B PLA2G2A PLA2G4A PLA2G4C PLAC8 PLAT PLAU PLAUR PLB1 PLCB1 PLCB4 PLCG1 PLCXD3 PLD5 PLEKHG3 PLEKHO1 PLG PLK3 PLN PLP1 PLPBP PLXNA1 PLXNA2 PLXND1 PMEL PMPCA PNPLA3 PNPO POGLUT2 POLDIP2 POLG2 POR POTEM POU2F1 POU3F1 POU3F2 POU6F2 PPARA PPARD PPARG PPARGC1A PPCDC PPID PPIE PPL PPM1K PPP1CB PPP1R2C PPP1R9A PPP2R2C PPP3CB PPP3CC PRCP PRDM16 PRDX2 PREP PREX1 PRF1 PRICKLE1 PRICKLE2 PRKAG2 PRKAR1A PRKCA PRKCI PRKCZ PRKG2 PRL PRLR PRM3 PROK2 PROKR2 PROM1 PROS1 PRPF8 PRR12 PRR5-ARHGAP8 PRRX2 PRSS2 PRSS35 PRSS55 PSD4 PSEN1 PSEN2 PSIP1 PSMG1 PTCHD3 PTGES PTGES3 PTGS1 PTGS2 PTHLH PTK2B PTOV1 PTPA PTPN23 PTPN4 PTPN5 PTPRA PTPRT PTPRZ1 PTS PUM2 PXDN QARS1 QPCT QRSL1 RAB11FIP5 RAB2A RABGEF1 RACK1 RALBP1 RAN RANBP1 RANBP9 RANGAP1 RAP1A RAPGEF2 RAPGEF4 RAPGEF5 RAPSN RARB RARRES2 RARS2 RASAL2 RASGRF2 RASIP1 RASSF5 RASSF7 RBFA RBFOX3 RBKS RBM3 RBMS3 RBPJ RCBTB1 RECK REEP3 REG3A RELA REN REST RET RETN REV3L RFESD RFX4 RGS4 RGS6 RGS9 RHCE RHD RHOBTB2 RHOT1 RHOT2 RIC8A RIMS1 RIMS3 RIPK2 RIT2 RLIM RMDN1 RMDN2 RMDN3 RNASE12 RNASET2 RNF19A RNF40 RNF41 RNF8 RNLS ROBO1 ROBO2 ROBO3 ROBO4 ROR1 RORA RORC ROS1 RPH3AL RPL10 RPL29 RPN2 RPP25 RPRD2 RPS19 RPS27A RPS6 RPS6KA2 RPS6KA6 RRM2B RTCA RTN3 RTN4 RTN4R RUNX2 RYR2 S100A1 S100A10 S100A11 S1PR1 SAA1 SAA2 SAFB SAMD12 SART3 SAT1 SBF1 SBNO1 SBNO2 SCAMP5 SCARB2 SCN11A SCN1B SCN2B SCN4A SCN5A SCN7A SCN9A SCNN1D SDC2 SDC4 SDCCAG8 SDHB SDHC SDK1 SEC11A SEC23B SEC24D SELE SELENOW SEM1 SEMA3A SEMA3B SEMA3F SEMA6A SEMA7A SEMG1 SENP7 SEPHS1 SEPTIN11 SEPTIN2 SEPTIN5 SERINC2 SERPINA3 SERPINA5 SERPINB6 SERPINE1 SERPINF1 SERPINH1 SESTD1 SET SETD1B SETD2 SETDB1 SEZ6 SEZ6L SEZ6L2 SF3B1 SFRP1 SFSWAP SGCG SGK1 SGSM3 SH2D1A SH2D6 SH3BP4 SH3GL2 SH3TC2 SHC4 SHMT1 SHMT2 SHOX2 SIGLEC7 SIGMAR1 SIK1 SIRT1 SIRT3 SKAP2 SKIL SLA2 SLAMF1 SLC12A1 SLC12A2 SLC12A5 SLC14A2 SLC16A7 SLC17A6 SLC17A7 SLC18A3 SLC19A1 SLC1A6 SLC20A2 SLC22A1 SLC22A15 SLC22A16 SLC23A2 SLC25A17 SLC25A21 SLC25A22 SLC25A26 SLC25A4 SLC25A6 SLC26A1 SLC27A3 SLC27A4 SLC27A5 SLC28A1 SLC32A1 SLC33A1 SLC35F1 SLC35F4 SLC35G1 SLC38A1 SLC39A11 SLC39A3 SLC3A2 SLC40A1 SLC44A3 SLC4A3 SLC52A1 SLC52A2 SLC5A2 SLC5A3 SLC5A6 SLC6A11 SLC6A12 SLC6A13 SLC7A11 SLC7A3 SLC7A5 SLC7A8 SLC8A1 SLC8A3 SLC9A1 SLCO1A2 SLCO2B1 SLCO6A1 SLF1 SLF2 SLIT1 SLITRK2 SLU7 SMG6 SMIM8 SNCB SNCG SND1 SNED1 SNRNP70 SNTG2 SNU13 SNX25 SNX29 SNX7 SOAT1 SOCS1 SOCS5 SOD3 SORBS1 SORCS1 SORL1 SORT1 SOSTDC1 SOX2 SOX9 SP1 SP3 SP4 SP8 SPACA9 SPARCL1 SPCS1 SPDEF SPEN SPG21 SPHK2 SPINT1 SPR SPRY3 SPTLC1 SPX SPZ1 SRC SRCIN1 SREBF2 SRF SRPK2 SRRM4 SRRT SRSF3 SS18L1 SSBP2 SSTR1 SSTR5 ST13 ST3GAL1 ST6GALNAC1 ST8SIA2 STAB1 STAM STAMBP STAR STARD7 STARD9 STAT1 STAT5A STAT5B STK39 STK4 STMN4 STON1 STON1-GTF2A1L STRADA STRN4 STX16 STX18 STX1B STX2 STXBP6 SUCLA2 SUCO SUPT16H SV2A SV2B SV2C SVEP1 SYBU SYCE1L SYN2 SYNE2 SYNGR1 SYNPO SYTL4 SYVN1 TAAR6 TAF15 TAF1C TAFA3 TAGLN TANC2 TAOK1 TAOK2 TAP1 TARDBP TARP TARS2 TAS2R1 TAS2R3 TAS2R38 TBC1D22A TBC1D9 TBCA TBCK TBL1X TBL1XR1 TBR1 TBX4 TCF3 TCF7L2 TCN2 TCOF1 TDO2 TERF2IP TERT TET1 TET2 TET3 TF TFB2M TFCP2 TFPI TG TGFB1 TGM2 THBS1 THOP1 THSD7A TIGAR TIMELESS TIMP4 TIRAP TK2 TLCD4 TLCD4-RWDD3 TLE4 TLE5 TLK1 TLL1 TLL2 TLR1 TLR2 TLR3 TLR5 TLR6 TLR7 TLR9 TM7SF2 TMEM132B TMEM132C TMEM187 TMEM25 TMLHE TMPRSS13 TMPRSS5 TMSB10 TMTC1 TMTC3 TMX1 TNC TNFRSF13C TNFRSF17 TNFRSF1A TNFRSF1B TNFSF10 TNFSF11 TNFSF12 TNFSF12-TNFSF13 TNFSF13B TNFSF14 TNK2 TNPO3 TNRC6A TNRC6B TOM1 TOMM40 TOP1 TOP2B TOP3B TOP6BL TP73 TPI1 TPTE TPTEP2-CSNK1E TPX2 TRAF1 TRAF7 TRANK1 TRAPPC10 TREM2 TRERF1 TRHR TRIB3 TRIM33 TRIM42 TRMT10A TRPC3 TRPC4AP TRPC6 TRPC7 TRPM2 TRPM3 TRPM6 TRPM8 TRPS1 TRPV1 TSBP1 TSEN15 TSHZ3 TSNAX TSPAN12 TSPAN32 TSPAN4 TSPEAR TTLL6 TUBA1B TUBA3E TUBB2A TUBG1 TUBGCP5 TUG1 TWIST2 TWNK TXNRD1 TYR UBA6 UBC UBE2H UBE4A UBQLN1 UBXN11 UCHL1 UCP3 UGT1A1 UGT1A3 UGT1A4 UGT1A6 UGT1A9 UGT2B15 UGT2B7 UGT8 ULK4 UPB1 UPF1 UPP2 UQCC2 UQCC5 USH2A USP46 USP8 UTS2 UTS2R UXS1 VAMP3 VAMP7 VAPA VARS2 VCAM1 VCP VDAC1 VDAC2 VGF VIM VKORC1 VPS18 VRK2 VRK3 VSNL1 VSX1 VTN WAS WASL WDFY4 WDHD1 WDR11 WDR12 WDR37 WDR45 WDR90 WDTC1 WFS1 WHRN WNK1 WNK3 WNT1 WNT2 WWC1 XBP1 XIRP2 XPC XPO1 XPR1 XRCC4 XRCC6 XRN2 YEATS2 YWHAE YWHAH YWHAZ ZACN ZBTB16 ZBTB20 ZCCHC2 ZCCHC7 ZDHHC8 ZFHX3 ZFP57 ZFYVE9 ZGLP1 ZIC2 ZMYM3 ZNF277 ZNF335 ZNF365 ZNF407 ZNF410 ZNF462 ZNF493 ZNF577 ZNF713 ZNF740 ZNF778 ZNF827 ZNF93 ZSCAN25 ZSCAN31 ZUP1 ZWINT
Column: Table_2.xlsx-Communities_list_of_genes-Unnamed_7
Caption: (MAF < 1%) de novo LoF SNVs, within 336 genes (Yuen et al., 2017; **Supplementary Table 2**)  Click here for additional data file

Paper: PMC9434349 (part 1 of 2)
